Paper: PMC1794430
Source: Rummagene, which extracts columns of genes from supplementary tables. Genes are given as human symbols even where the study used another organism, and not in the table's order.

Column: gb-2006-7-12-r117-S1.xls-Sheet1-Unnamed_4
Caption: additional data are available with the online version of this paper. Additional data file **1**  Additional file data 1The 685 metastasis associated genes and their distribution over the different signature components  Click here for file
Genes (390): MAL2 ETS2 ARHGAP6 ETV6 CLDN5 SMS ACTN1 UBC KIFAP3 AZIN2 TBX2 ACTA1 POFUT1 SLPI CITED2 HNRNPL CRH SERPINE1 MFAP5 AGRN ANAPC11 SCG5 PPIL2 ADAM12 PRPF31 IER3 KLF9 IFI44L KDM2B NIF3L1 THRA KCNQ5 CDX1 SPIB AP2M1 ABCA8 SRM CCN2 GYPA OPN3 LAMB3 CSRP2 ELMO1 NRCAM RAP1B ENO3 DMKN CAMK1 CTDSP1 CORO1A INVS CSTB SERPINB2 RAD17 YWHAH VWF APOA1 SDCCAG8 CREB3 PLA2R1 HTRA1 CDH2 MAP7 ACSL4 STRAP ENY2 COL5A3 TMPRSS11E CXCL6 DECR1 CDV3 MMP2 MACROH2A1 PDPN ADAMTS2 CBR3 MMP26 MORC1 RASAL1 TPM1 ELF3 SF3B2 NCOR2 DUOX1 C19orf53 TOM1L1 INO80B GAPDH DHRS2 NDEL1 EEF1G PLEC RNASE1 CBX3 TLDC2 PALM2AKAP2 PDE4A CLEC11A MMD THBS2 GAL WEE1 CDK17 ATG14 DRG1 HSD3B1 AKR1B1 IVL FBXO8 SERPINB7 MAPK1 GCN1 OAS1 RAMP1 NFKBIZ SLAMF7 LTBP2 KDELR2 SCARF1 HAS3 FTH1 RPL3 RAG2 PAM GFRA1 WNT3 ATF7 NID2 FHL1 AIMP2 COL5A2 HAUS5 ALOX12B TRIO RAB25 COX7A1 SMARCC1 DDIT3 TPP2 INHA SEPHS2 SLC6A12 NEMF GPX7 SLC35A1 CFAP61 IL22RA1 POU4F3 COL11A1 PTPRC RALBP1 ZNF235 SIM1 DBI RARRES2 ENPP3 GBP2 RAC2 NDUFA12 TRIM22 KLK11 SOX5 SP3 TGFBI GBE1 ID3 VASH1 FPGT FGFR1 KGD4 DEFB4A PPL GREM1 MYO10 COL7A1 ENO1 JPT1 SPTBN4 PTDSS1 LAMA3 AGPAT2 KLK10 FAM216A DEFB1 HPS3 TGM1 LGALSL SERPINB13 SNAP23 PARVB MSX1 SPINT1 SEC11A PDZK1IP1 PLAAT4 HPCAL1 AMPD1 CD99 STXBP1 CDC34 WDR13 TNC KRTAP4-11 EIF4A2 PRKCI CAD ISG15 PPP2R2A CSRP3 FAM156A BIN1 DDC COL18A1 MAN1B1 DNAI2 IDI1 CD55 ETFA TPTE IFIT1 PSMB5 PTPRK FGFBP1 TNFAIP3 TCF3 PGS1 LRRC1 EPSTI1 KCNV1 SDCBP2 FADS3 LYPD3 PLA2G4B IGFBP7 NHERF1 GALNT2 EBF2 P4HA2 IFT88 MAGEA12 ABHD1 SPINK7 RHOC NDUFAF7 STATH PTK6 PCNT OSBP2 RAB3D MATR3 CEND1 CYC1 SLC2A4RG CCT6A ACTA2 LDHA KLF16 VTN TIMP2 CCND1 PANX2 SPANXB1 ANXA11 WAC ALCAM HEMGN CYP27B1 CD40 PTGES2 TCOF1 TSC22D1 JAK1 COMMD5 EML1 ITGB1BP1 BRAF PCOLCE HIVEP1 RAB6A E2F5 IRS2 UGP2 SYCP1 NUF2 PDGFC LDHB HOPX DYNC1H1 SEMA4D KCNAB1 PTOV1 TYROBP ADAMTS1 CLDN7 OPRPN MDK TAC3 S100A12 RHO MUS81 MYBPH DLK1 P3H3 GPSM3 PABPC4 STOML1 PRKAB2 TUBG2 ITPR2 PLK2 SDC2 TPM2 GSTO1 ABLIM1 HSPA1A PI4KA HARS1 ZNF185 PLSCR1 FOXO4 H1-0 LCN2 DSG3 NIFK NIPSNAP1 GLS BACH1 FBXW4 TGDS ABCA3 HTRA3 DNAH11 TNFRSF1B MOB4 NFATC2 SULT2B1 RBP7 CAV2 GLE1 KCNJ3 SACK1D RASAL2 SRPX2 ACTB EPOR MPZL2 PHC2 THBD FOS HRG FAP MMP25 YY1 SIVA1 KRT2 ARL6IP5 HDAC3 COL5A1 SPINK5 NDUFV3 ID1 PPP2CB IMPDH2 OAS3 TST LAMP3 IFI6 MYDGF C1QTNF6 NFKBIA KRT6B KLK7 RABGGTA PCMT1 CELF4 STK24 SENP7 TSPAN32 CD248 TP63 TACSTD2 BIRC2 KRT23 TF NSMAF NPC2 PRR4 TMEM54 GID8 EMP2
